Paper: PMC12265364
Source: Rummagene, which extracts columns of genes from supplementary tables. Genes are given as human symbols even where the study used another organism, and not in the table's order.

Column: 12872_2025_4943_MOESM1_ESM.pdf-0-Gene
Genes (18): DES ACTC1 ACTN2 TNNC1 BAG3 TNNI3 LMNA DCBLD2 TNNT2 MYL2 TPM1 TTN CRYAB MYL3 MYBPC3 TMEM87B MYPN FLNC
